Source: Rummagene, which extracts columns of genes from supplementary tables. Genes are given as human symbols even where the study used another organism, and not in the table's order.

Genes (8): IFI27, IFIT1, STAT1, SIGLEC1, CCL2, IFI44L, CCL19, RSAD2
Column: 41598_2021_Article_87760.nxml--Unnamed_0
Caption: IFN regulated gene or protein expression data and any of these clinical measurements (Table **3**)  Correlation of type I IFN responses with clinical measurements of AAV: Whole blood IRG gene expression data, as well as type I IFN regulated protein concentration data, collected from AAV patients (both active and remission) were correlated with matched BVAS, CRP and Creatinine levelsGene expressionSIGLEC1IFIT1RSAD2IFI27IFI44LSTAT1Protein expressionMCP-1CCL19

Genes (9): IFIT1, ISG15, STAT1, CCL19, RSAD2, CCL2, IFI27, CXCL10, IFI44L
Column: 41598_2021_87760_MOESM1_ESM.docx-2-Unnamed_0
Caption: in this study. These included diagnoses of anti-glomerular basement membrane (anti-GBM) disease (n = **1**)  Supplementary information

Genes (10): ISG15, CCL2, IFI27, STAT1, SIGLEC1, RSAD2, IFIT1, CXCL10, IFI44L, CCL19
Column: 41598_2021_87760_MOESM1_ESM.docx-3-Unnamed_1; 41598_2021_87760_MOESM1_ESM.docx-5-Variable
Caption: in this study. These included diagnoses of anti-glomerular basement membrane (anti-GBM) disease (n = **1**)  Supplementary information

Paper: PMC8050071
